Paper: PMC12856846
Source: Rummagene, which extracts columns of genes from supplementary tables. Genes are given as human symbols even where the study used another organism, and not in the table's order.

Column: bmr.0314.f1.docx-1-Gene
Genes (6): ACTB, CAT, CYP11A1, FSHR, SOD2, TNF
